Paper: PMC5057319
Gene lists read by software from the paper's tables and supplementary files (Rummagene). Names were converted to human gene symbols, whatever the organism studied; row order is not kept.

Column: IJC-138-1163-s002.docx-0-Supplementary_Table_1_Information_of_all_HPV_integration_sites_4
Caption: Supporting Information  Click here for additional data file
Genes (225): ABCB10, ABLIM2, AFP, AGBL1, AGO2, AOPEP, ARCN1, ARHGAP26, ARHGAP45, ARHGDIA, ARHGEF28, ARHGEF4, ARID3A, ARX, ATOH1, ATP11A, ATP11B, ATP8B1, BACH1, BCL11B, BCL2L14, BLVRA, BMP8B, C3orf62, C4orf17, CASZ1, CBFA2T2, CD34, CDC73, CDH13, CEACAM5, CEACAM6, CENPW, CFAP20DC, CLDN1, CLDN16, COA1, COL23A1, COP1, COX4I2, CREB5, CSMD3, CXCL8, CYS1, DACH1, DCAF12L2, DEK, DENND1A, DEPTOR, DGKB, DOCK8, DRAP1, DYSF, EDEM1, EGFL7, EIF1, ELK3, EPHX2, ERBB2, ERBB4, FAM110B, FAM120B, FAM3C, FANCC, FHIT, FHOD3, FIG4, FLRT3, FMO3, FOXP2, FST, FXR2, GATA5, GATAD2A, GLI2, GLS, GOLPH3L, GPAA1, GPN1, GRB7, HAUS4, HEATR1, HIF1A, HMGA2, HMGCR, HNF1B, HNRNPDL, HRH1, HS1BP3, IFT74, IKZF3, IMMP2L, ITGB6, KARS1, KAZN, KCNIP1, KCNIP4, KDM6B, KLF12, KLF5, KLHL28, KLHL3, KRT40, LIPC, LOXL4, LRP1B, LRRC28, LYST, MACROD2, MAFA, MAP4, MAPK10, MBD5, MECOM, MED24, MEIS1, MOB3A, MPPED2, MRPL1, MUC4, MUC5B, MYC, MYF5, MYOC, MYOF, NANOS3, NFIB, NHS, NID1, NOL10, NPM3, NPTXR, NR4A2, NRXN1, NSD2, ODC1, ORC2, P2RY2, P3H2, P4HB, PARD3B, PARN, PCDH7, PDE7B, PDK3, PDZD8, PDZRN4, PEBP4, PHF12, PID1, PKHD1, PKP2, PLA2G10, PLXDC1, POC1B, POMP, POU5F1B, PRKACA, PROX1, PTEN, PTPRJ, PTPRT, PTRH2, PYROXD2, RAD51B, RAP2B, RARA, RASSF6, RGS10, RHEB, RIC1, RIPK2, RNGTT, RPS27, RREB1, RTN4IP1, SCFD1, SEMA4B, SFSWAP, SGIP1, SH3PXD2A, SH3TC2, SLC1A3, SLC24A4, SLC25A25, SLC25A36, SLC29A1, SLC7A11, SLC9A8, SLC9A9, SMARCA1, SNIP1, SNX30, SOX2, SRRM4, SSPN, STARD3, STPG1, STS, SUPT20HL2, THSD4, TMCC3, TNFAIP2, TNIK, TOGARAM1, TP63, TPRG1, TTC28, TUBD1, TYW1, UBAP2, UBN2, ULK2, URI1, USP21, USP9X, VCX2, VMP1, WASF2, WDR7, WIF1, ZBTB18, ZNF398, ZNF506, ZNF703
